Paper: PMC4127979
Source: Rummagene, which extracts columns of genes from supplementary tables. Genes are given as human symbols even where the study used another organism, and not in the table's order.

Column: v1.xml-Table_2-Unnamed_9
Genes (8): TLR10, CSNK2A3, GLS2, DEFB127, MOCOS, BDNF, FCHO2, SPICE1
